Gene lists read by software from the paper's tables and supplementary files (Rummagene). Names were converted to human gene symbols, whatever the organism studied; row order is not kept.

Genes (27): BTBD2 C2CD4C CACNA1H COL28A1 COXFA4 DGKB DPH3 E2F6 ETV6 FOXC1 HPX ICE1 KANK1 KLHL29 LUZP1 OR11H12 PSMB6 PSMF1 RBM17 RFLNB RPP40 SNX8 TEAD4 TMC2 TMEM14B TNFRSF1A ZBTB40
Column: v1.xml-Table_2-Nearest_gene

Genes (26): ABAT CAMK1D CDK11A COXFA4 DMAC1 DRAXIN ERC1 ERICH1 GRHL1 H6PD HSD11B1L HTRA3 IRF4 KBTBD11 LCORL LRRN1 MPDZ OR11H12 OR4F21 OR52W1 PDIA2 PITPNM3 POLR3K RBFOX1 TMEM74B ZNF596
Column: v1.xml-Table_3-Nearest_gene

Genes (42): ADCY2 ADCYAP1 APC2 ASPA ATP1B2 ATXN1 BASP1 COLEC12 CSMD1 CSNK2A1 CTNND2 DGKB DKK3 DTNBP1 DUSP22 EMP1 ENO1 EPHB2 ETV1 FUT6 HPX KCNA5 KCNA6 MAP2K2 MMEL1 MPG MSRA MTRR NBAS NFIB PER1 PTBP1 RAF1 RPL32 SKI SLC2A14 SMARCA2 SYN2 TCF3 TNFRSF1A TP73 VAMP2
Column: v1.xml-Table_4-Gene_name

Genes (9): ABAT CACNA1H COXFA4 KCNA6 LRRN1 MSRA PRKCZ RBFOX1 TP73
Column: v1.xml-Table_5-Hub_gene

Paper: PMC6675576
